Source: Rummagene, which extracts columns of genes from supplementary tables. Genes are given as human symbols even where the study used another organism, and not in the table's order.

Genes (6): PLIN3, PLIN1, PLIN2, CIDEA, DGAT1, PLIN5
Column: ijbsv18p6020.nxml--LD_associated_proteins
Caption: as organelles, their biosynthesis, degradation and other behaviors essentially depend on their associated proteins **1**  Impacts and clinical implications of LD-associated proteins in various cancersPLIN2UpPLIN3PLIN1Down-PLIN5DGAT1CIDEA

Paper: PMC9682530
